Paper: PMC11737516
Gene lists read by software from the paper's tables and supplementary files (Rummagene). Names were converted to human gene symbols, whatever the organism studied; row order is not kept.

Column: EO-24-0006.nxml-Table_1-Marker
Genes (11): CD24, CD44, DCLK1, INSM1, MYC, ONECUT2, PKD1, PORCN, PROM1, SOX2, THY1
